Paper: PMC4805120
Source: Rummagene, which extracts columns of genes from supplementary tables. Genes are given as human symbols even where the study used another organism, and not in the table's order.

Column: v1.xml-Table_3-Gene
Genes (9): MT-CYB, MT-ND1, MT-ND2, MT-ND3, MT-ND4, MT-ND4L, MT-ND5, MT-ND6, YES1
